Paper: PMC11693870
Gene lists read by software from the paper's tables and supplementary files (Rummagene). Names were converted to human gene symbols, whatever the organism studied; row order is not kept.

Column: 1672-9145-2024-56-11-1659.nxml--Gene_symbol
Genes (9): OAS3 SPATS2L IFIT1 RSAD2 IFI44 IFI44L USP18 CMPK2 SIGLEC1

Column: Supplementary_Table_S5.xlsx-Sheet2-Unnamed_7
Genes (82): SMYD5 ALDOA ATP6V0B ARMC7 ZFP28 GPATCH2 OAZ1 RPA1 TRUB1 SLC1A4 TBXA2R ARHGEF12 SCAF1 SULT1A1 LCNL1 IGHMBP2 ZNF79 PARP15 MAP3K13 RNF146 GRIN2C FAM241B OAS1 SACM1L WRAP73 SSPN C1QBP RBM7 PDCD4 CD81 EFCAB10 ZNF37A SMAD2 SLC25A15 FAM13A BAHD1 HNRNPK DGKD RELCH HARS1 PDCD1 PEX2 ILRUN FAM184B LSM10 CAND1 SYNPO2 COL11A2 HOXA2 MISP3 CPNE8 ATP11A NFKBIL1 ANXA11 GDF11 NR1H3 HSPH1 HDGFL3 RUMY1 IFNGR1 CEPT1 UBE2E1 SERPINB2 ABCF1 EYA3 NAT14 GTF2H3 DDAH2 CRYBB1 RHOF CCDC78 CWC15 QNG1 IRF4 LEPROT IL32 MOK CEP72 LARP4 CYB561D2 GLRX CAPNS1

Column: Supplementary_Table_S5.xlsx-Sheet2-Unnamed_8
Genes (84): TRUB1 GLRX RHOF HARS1 ATP6V0B RELCH PEX2 NAT14 GTF2H3 OAS1 WRAP73 SACM1L ANXA11 HNRNPK BAHD1 PRRC2B CWC15 MAP3K13 HSPH1 CYB561D2 ATP11A ZNF79 DDAH2 PARP15 UBE2E1 PDCD4 GPATCH2 IGHMBP2 CPNE8 LIX1L IL32 SERPINB2 HOXA2 SMYD5 C1QBP LCNL1 DGKD CAPNS1 FAM13A SYNPO2 LEPROT GDF11 RPA1 RBM7 SMAD2 ARMC7 LSM10 TBXA2R SULT1A1 OAZ1 SLC25A15 ABCF1 QNG1 CRYBB1 CEP72 GRIN2C CD81 ALDOA ZFP28 EFCAB10 SLC1A4 IRF4 NFKBIL1 FAM184B RASL10B NR1H3 SSPN RNF146 RUMY1 ARHGEF12 PDCD1 SCAF1 CEPT1 MOK LARP4 FAM241B COL11A2 EYA3 IFNGR1 CCDC78 ZNF37A CAND1 HDGFL3 ILRUN

Column: Supplementary_Table_S5.xlsx-Sheet4-Sheet4_Genes_with_a_correlation_coefficient_greater_than_0_8_P_0_05_with_SPATS2L
Genes (56): XAF1 PNPT1 NUB1 MX2 IFI35 OAS3 IRF7 LAP3 RTP4 OAS1 RSAD2 TRIM6 RNF213 HERC6 CMPK2 SAMD9L LGALS3BP EIF2AK2 IFI27 DHX58 BATF2 USP18 OASL IFI6 MOV10 IFITM1 UBE2L6 CMTR1 MX1 PARP9 IFI44L PLSCR1 ISG15 EPSTI1 IFIT1 TIMM10 SAMD9 DDX60 PARP14 PARP12 LY6E OAS2 IFI44 IFIT5 IFIH1 OTOF STAT2 IFITM3 HERC5 IFIT2 IFIT3 SERPING1 TDRD7 LAMP3 ZCCHC2 SIGLEC1

Column: Supplementary_Table_S1_S2_and_S3.docx-1-Real-time_Q-PCR_Primers
Genes (5): STAT1 JAK1 SPATS2L OAS1 IFIT2

Column: Supplementary_Table_S6.xlsx-Table_S6-Table_S6_Differentially_expressed_genes_after_36_weeks_of_IFN-K_treatment_padj_0_05_FoldChange_1_5
Genes (27): IFI6 MX1 CCL8 ISG15 OAS3 SIGLEC1 AXL HERC6 PDE9A IFI27 IFI44L IFIT1 LY6E EPHB2 CCL2 OASL RSAD2 RTP4 SPATS2L TRIM6 RSPH9 OAS1 OTOF HESX1 KLHDC7B HERC5 USP18

Column: Supplementary_Table_S4.xlsx-Table_S4-Unnamed_1
Genes (5): C2orf69 FTCDNL1 AOX1 MAIP1 SPATS2L
